Paper: PMC5736454
Source: Rummagene, which extracts columns of genes from supplementary tables. Genes are given as human symbols even where the study used another organism, and not in the table's order.

Column: v1.xml-Table_2-Gene
Genes (10): PMP22 CAMK1D TGFBR2 SLIT2 SERPINA10 GABRQ DMD ERRFI1 SYT13 MUC3A

Column: v1.xml-Table_3-Gene
Genes (9): ERRFI1 SERPINA10 CAMK1D TGFBR2 DMD PMP22 MUC3A GABRQ SLIT2
